Source: Rummagene, which extracts columns of genes from supplementary tables. Genes are given as human symbols even where the study used another organism, and not in the table's order.

Genes (8): ATF4, DDIT3, DNAJC3, HSP90B1, HSPA5, LAMP1, LAMP2, SOD1
Column: ADVS-12-2405818-s001.pdf-1-Unnamed_0

Paper: PMC11714187
